Paper: PMC7720634
Gene lists read by software from the paper's tables and supplementary files (Rummagene). Names were converted to human gene symbols, whatever the organism studied; row order is not kept.

Column: fnins-14-575538.nxml--Id
Caption: C1C2C3C4C5
Genes (6): CD4 SLC25A5 C2 C3 C5 C4A
